Paper: PMC11719919
Source: Rummagene, which extracts columns of genes from supplementary tables. Genes are given as human symbols even where the study used another organism, and not in the table's order.

Column: ijms-26-00300.nxml-Table_2-Code
Genes (11): F7 F12 F8 F2 F11 F9 F5 MAMLD1 ATP5PF F10 F3
